Source: Rummagene, which extracts columns of genes from supplementary tables. Genes are given as human symbols even where the study used another organism, and not in the table's order.

Genes (49): ALK, ERBB2, AKT1, FGFR3, RET, PTEN, GNAS, ROS1, TERT, BRAF, H3C2, KRAS, NRAS, RAC1, VHL, FOXL2, DDR2, MAPK1, MET, MAP2K2, H3-3B, NOTCH1, EGFR, FGFR1, IDH1, PDGFRA, JAK1, RICTOR, FGFR2, KIT, MAP2K1, HRAS, PIK3CA, ERBB4, MITF, CDKN2A, IDH2, TYRP1, NF1, SMAD4, TP53, GNA11, RB1, JAK3, H3-3A, STK11, MAPK3, GNAQ, CTNNB1
Column: CNCR-131-e35882-s001.xlsx-Sup_Table_2-Gene

Genes (21): PALB2, PTEN, MRE11, CDK12, CHEK2, RAD50, ESR1, BRCA2, NBN, MSH2, ATM, BARD1, BRCA1, RAD51C, RAD51D, PMS2, MLH1, FANCA, BRIP1, APC, MSH6
Column: CNCR-131-e35882-s001.xlsx-Sup_Table_3-Gene

Genes (30): DDR2, KRAS, MAP2K1, RAD50, CHEK2, RET, MSH6, ATM, TP53, RB1, EGFR, MET, KIT, BRIP1, VHL, TERT, JAK3, ALK, AKT1, PALB2, NOTCH1, APC, BRCA1, NF1, STK11, PIK3CA, BRCA2, PTEN, MLH1, MAP2K2
Column: CNCR-131-e35882-s001.xlsx-Sup_Table_4-Unnamed_1

Paper: PMC12038786
